Source: Rummagene, which extracts columns of genes from supplementary tables. Genes are given as human symbols even where the study used another organism, and not in the table's order.

Genes (2448): VAV2, MDH2, CD74, RPL6, DPH5, PCDH20, CTSB, ARPC1B, SEC31B, TMSB10, AK1, SLC1A2, SHMT2, NONO, SHROOM2, CRIM1, FARSB, SF3A1, CTNNB1, PFDN5, BTBD18, SH3BGRL3, PIN4, ARFGEF2, U2AF2, CATSPERT, LRP1, TNN, SFN, CAD, SRM, TLN1, CCDC6, SRRM2, GALT, APEH, BOD1L1, FUS, RRM1, SEC23B, BLVRB, RAD23B, NGFR, PPA2, LRP11, IGSF3, RPL27, PSMC2, COPG1, MANBA, UPF1, HK3, GOLGB1, SNRPB, TALDO1, LY96, GET3, RPA3, KRT13, SNRPG, CAP1, PLCD1, BCL2L2-PABPN1, EEA1, GTF2I, SDC1, CLIC1, FBP1, EWSR1, PQBP1, LAMP2, SEPTIN3, PPP1R7, AP2A1, ZNF462, PLAU, SULF2, C1R, EGFR, NRP2, CAMSAP2, IFI30, TAGLN2, NIF3L1, PAK2, ADAMTS3, SCN1A, PYGM, MYL6, NNMT, TPP2, B3GNT3, ARID1A, SF3A2, LVRN, KLK8, AKR1C3, FBLN1, FARSA, CMPK1, CPE, BCCIP, AGMO, POLR1C, AHNAK, EPHB4, CWF19L1, BLTP1, STRN, WFDC2, STC2, MMP28, CLNS1A, MYO15A, NUCLEOLIN, ACAT2, WDFY4, B4GALT5, UBR2, SND1, NIT1, SYNCRIP, EPB41L3, HNRNPH3, CD14, PHPT1, MIDEAS, MRPL46, IREB2, CREG1, HMGB2, DENR, COMP, SERBP1, PRPS1, DPYSL4, KRT5, TRPV6, GALNT2, DNAH1, PSAP, PYCARD, PPIA, CBX3, OLA1, MAN1A1, HSPE1, FGG, EIF2S3, DNAH17, ATP5IF1, COPZ1, RPL23, COPS4, KLK13, NDRG3, PSMA7, P3H3, PRDX4, ALDH1A1, LRRC59, OTUD1, LRSAM1, LIPA, GAS6, RANBP1, SPOCK3, RPS7, EPHA6, BMP1, NT5C, ACIN1, SRSF2, MMP7, G3BP1, COMT, GSTK1, AHCYL1, FSCN1, EIF3H, WARS1, PSMB7, HDX, POLR1G, SPAG8, HAT1, ADSL, UBE2E1, GOLM1, SYNE2, GRWD1, ITK, PFDN6, HMGN1, NUDT5, IVL, ASPM, LUZP2, FAF1, DYNC1I2, CCT3, HUWE1, APOB, SCPEP1, AHNAK2, LDHA, TMA7, RNASE1, HNRNPA3, FAH, BAMBI, PSMD12, CLSTN1, SDC4, CAVIN1, KRT76, EPB41L1, XYLT2, TDRD6, PLCE1, TOR1B, STK24, PTMA, MAML2, MAP2K1, MTDH, LTBP2, GLIS3, NCKAP1, SLC1A5, DARS2, DYNLL1, ACBD3, ADH5, AEBP1, TIMP2, FAT2, RPL7, COL5A1, TK1, MTMR4, CHST14, OXSM, ARHGAP21, TPM3, LMBR1, ABHD14B, CGNL1, COL4A2, B4GALT4, CASZ1, TCP1, DENND4A, UGGT1, UAP1, PIK3IP1, UBE2D3, APOD, PCNP, ACSL3, STC1, NUCKS1, ACAT1, CLGN, NELL2, PPL, BRPF1, NUTF2, DCBLD2, VASN, FAHD1, QDPR, HSPA8, HINT1, PI4KA, TGOLN2, CANT1, SPC24, PSMA1, TUBB6, DAG1, DDX6, PSME3, SIAE, RCBTB2, GBE1, EP300, TGM2, NCOA2, AP1M2, LIMK2, WTAP, SERPINB13, COL7A1, TBC1D2B, OSBP, VAMP3, HLA-A, CA9, MYOF, MYO9A, CLN5, CHD7, PSMD1, DBI, HSPB1, HSPA1A, CTHRC1, LSAMP, FNBP4, ESPL1, ARHGEF12, STAT3, PRMT5, AGBL3, HIP1R, NOVA1, NACA, NEDD8, CPA4, CSPG4, SERPINF2, NCOR2, SLC12A2, IMPDH2, RPL21, ALCAM, PKP3, PAPSS2, GNPDA1, ARF3, CANX, SART3, ITGB1, COL4A1, FTO, IGFBP6, FKBP5, RBM23, APRT, UBQLN1, POLA1, LAMB1, HINT2, SPINT2, TUBB2A, ISG15, ZNF428, MICALL1, EFTUD2, SORCS1, PTX3, BOLA2, GGCT, CHGB, A2M, TXNDC15, TSN, FAT4, KIF27, FURIN, FBLN2, KATNAL2, NECTIN4, CCT5, NPTX1, SLC7A5, PARP1, HDLBP, CTSL, EDIL3, PTPRF, EIF3C, DNM1L, CCDC80, XPO5, SEC14L2, LETM1, SCAF11, SMG1, NUDT21, ADAMTS4, LOXL3, ANLN, WFDC1, ABCA10, OXSR1, MYO18A, PSMD3, DKK3, ALDH1A3, KIFC3, RPL17, F11R, TRAPPC8, NPPC, CHD2, TACSTD2, CFL2, SHISA5, LIFR, THOC1, ATP8B2, NOTCH1, CPPED1, PGLS, ABCB4, DDX17, SEC22B, INTS3, ITIH2, ACO1, CACYBP, TUBGCP2, SDK1, PSMB10, QTRT1, AIFM1, IRF6, VCP, ERP29, TSHZ3, S100B, NCBP1, RACGAP1, ALDOA, LTBP3, EIF2B4, KRT10, STRAP, TTLL12, GBA1, PLOD3, CAPZA1, TFRC, PTGR2, TKT, BRD9, ARID4A, DLD, KPNA2, ITGAV, CD59, ATRAID, NUDCD3, KRT2, ZNF292, ILF3, EFEMP2, SLC35A4, PSCA, IGSF8, ANP32E, SEMA7A, DDAH2, TNFRSF1A, OPLAH, TNFRSF10B, L1CAM, CRTAP, AIMP1, HIBADH, TCP10L, ANGPTL2, STOM, ZSWIM8, XIRP2, PRDX6, IGFL1, S100A10, GDF15, MCM4, HSPA6, PPP1CA, HSP90B1, APOE, SFRP1, UBXN7, STAU1, P3H1, EIF3F, SYK, CYFIP1, H2AC18, KLK11, COPB1, MATR3, COASY, PLIN3, ERO1A, PSMC6, CNP, RPL8, PODXL2, H1-5, TACC2, PDS5A, HADH, MATN2, AHSA1, RPL7A, KRT86, RPL27A, SRI, CTSA, EEF1B2, ANK3, FASTKD1, EIF4G1, EPHA7, ST13, EPS15, ASPSCR1, SUB1, POTEE, FRYL, PABPC1, P4HA2, ITIH5, RPL24, PLXNA4, ZFYVE9, EIF3L, CD81, RANBP2, RADIL, PRNP, CPSF6, API5, KIFC2, SRRT, GNPTAB, TRIP10, YWHAQ, SLC44A1, ALDOC, SEZ6L2, KRT19, QPRT, SLFN12L, FLNA, CMYA5, CRIP2, CKS1B, PGAM1, CHCHD2, EIF5, GSK3B, CBL, CUL2, LTBP1, CKMT1A, CNOT12, AARS1, ATF4, NCOA3, HERC1, COPS3, PSME2, DDX3X, PIK3R3, BSN, HSPD1, SEMA3E, AKR1A1, PDGFRB, EPDR1, PRDX1, NTN4, SHCBP1, NOSTRIN, VPS29, PCSK5, MAVS, FGFBP3, EPHA4, EMILIN2, APIP, PTBP2, TP53BP1, CD2BP2, FRAS1, ITGAE, ROR1, CEBPZ, ACP5, RPS3, VARS1, MDH1, NLGN2, TF, PSMD7, LIMA1, CD9, ALB, TOP2A, EFNB1, SPP1, PDCD4, OR2T33, ERAP1, COTL1, FABP7, FUBP1, PLBD1, GRIPAP1, KIF26A, GSS, ANXA7, C1QBP, UBAP2L, DEK, GAPDH, KPNA6, NFS1, IGF2R, GCNT2, MMUT, HTRA1, DPYSL2, PANK4, AKR1B1, UBE2H, KLK5, GDI2, ATP6AP1, NAGA, HNRNPA2B1, ETF1, GNAQ, MAT2A, LMO7, SOX15, WSB2, ITIH3, PYGO1, SPEG, THBD, OAF, SNRPF, PDAP1, LRRC17, PLS1, SWAP70, UBLCP1, PPP2CA, TBCA, EEF1A1, CNBP, GMPS, MOB1A, SKIC3, GM2A, H1-4, PCBP1, PGD, RTN4, LIPG, JUP, CERS2, KL, SQSTM1, RSU1, SEMA5A, BUB1B, HLA-B, ESYT1, HKDC1, EIF4A3, PCNA, DTNB, GFPT2, OAT, CRYZ, FKBP2, ANP32A, SEPTIN7, PRDX2, PRRC2B, RAPGEF5, PLEC, LAMC3, LDLRAD3, HEXIM1, PPP4C, BLVRA, CNPY2, EIF4G2, SHMT1, AMIGO2, MEI1, NAP1L1, SEMA3A, EIF3J, HIVEP2, SLC4A11, CD320, ZYX, CSRP1, AKAP1, PDXK, DDRGK1, PKM, CTSH, PIK3C3, CAST, CCL5, ARMC3, MSR1, MAPRE1, COX6B1, CIAO1, CHMP4B, RPSA, CPNE1, HELZ2, SOD2, RPL12, TINAGL1, PPP2R2A, NT5DC1, ESD, CPNE3, DIS3, RPL10A, UCHL3, HEXB, TUFM, NOP2, RBBP7, KIRREL1, NLGN1, ROBO1, PSMD14, HARS1, PGF, TLL2, SERPINB8, SUMO1, CARM1, TXN, LGMN, RPL10, PSAT1, CPSF7, ACBD6, PAM, BTF3, PPP2R1A, KLHL32, IGF2, B3GNT6, RECQL, BAIAP2, MFAP2, VBP1, EXT1, CDA, DNAH3, MCAM, PXDN, LRPAP1, PAFAH1B3, TIMP3, SDF2L1, NAA38, LNPEP, PSMD11, DDAH1, DCUN1D1, ACOT7, BDH2, SCAPER, SPOCK1, NOMO2, FOCAD, EMILIN1, SRCAP, MEAK7, HEBP2, ASS1, USP28, THOP1, KRT6A, PPM1E, BBS1, EIF2S2, DSC3, PUF60, CPNE4, ITGB3, SENP1, SELENOF, IL1RAP, SNU13, TXNDC12, TIAL1, TUBA4A, PRRC2A, CDKN2A, SPON2, EPCAM, EIF1AX, MCM5, DCTN2, SELENOP, PRCP, DR1, HNRNPL, EIF6, RFPL2, JPT1, VPS33A, RPL19, ADAM23, SNAPC4, DDX19B, XRCC5, FNTA, PSMA6, CAPN3, SCRN1, UBAP2, GFPT1, ABCB5, CYCS, DDX1, CELSR2, PTGES3, PTPRK, TACC1, COL12A1, TXNL1, ADGRG1, SPARC, MXRA5, SRP9, CCT2, ABCC1, EPHA5, CRISPLD1, GPS1, DENND5A, FBXO34, NAP1L4, PUDP, LAMA3, GUSB, PACSIN3, UBE2N, LAMA1, SLITRK3, CA2, MYH14, CALM1, BAIAP2L2, JADE2, SERPINA1, MCM6, NAGK, FH, MMP14, GSR, CCNK, USP33, GRTP1, HNRNPM, NOLC1, PEPD, SHROOM3, DNAH9, HAPLN3, TCEA1, TRIM41, MT1F, ZNF461, MUC6, RUFY3, MT2A, DNAH7, PPM1F, PTPRS, ACTR1A, ERH, TARDBP, MUC1, UBE2V2, PITRM1, CYRIB, MYEF2, PTPRZ1, NPC2, DNA2, STMN1, SGCE, LTA4H, PCSK6, VLDLR, CALR, EDF1, OSMR, HMCN1, EDA, PCLO, RBM6, ACTR3, SLC3A2, FLII, DAZAP1, TTC1, MYCBP, FSTL1, PTPN11, CCN1, RPL5, RBBP6, C1RL, PSMC5, PSMA4, SUGT1, AREG, CFL1, CYTL1, EXOC5, PPP2R5D, CIRBP, SERPINF1, EIF3G, SERPINE2, ADGRE3, CNNM1, ITPR1, UROD, RBM3, TCOF1, APOH, GANAB, RBP4, SMPDL3A, TYRO3, HSF1, HDAC9, THBS2, LUM, LGALS3BP, IFT25, CALML5, PEBP1, INPP1, OGFR, PAIP1, KIAA1755, FN1, URB1, ARCN1, NEDD4, VPS35, PITPNM1, PLAT, KLK10, STXBP2, SERF2, POFUT1, HSPH1, MAN2B1, RPL3, KRT8, SEPTIN11, PVR, ABRA, POTEF, ENAH, PGM1, MCM2, PTPRG, ZC3H14, LAMA2, GEMIN5, MVP, UBA1, SCAI, TUBB, NUMA1, COCH, KIF23, SHPRH, CCT6A, RAB11B, PTPRJ, AFG1L, NUDT9, SNRPC, EIF2B1, MMP10, CXCL1, PZP, GMPPB, CPVL, PKLR, TAF15, SRGN, PPP5C, SUMF2, RPL23A, SAA1, ITGBL1, NENF, UBA3, PYGL, UBE2L3, ITGA3, DPP3, LDHB, USP14, NMB, VIM, BCLAF1, GAL3ST4, TPD52L2, GOT1, GBP1, B2M, IDS, TPR, WFIKKN2, NAPA, PTBP1, CORO1C, DKC1, LRRK1, MYCBPAP, PA2G4, KCTD12, HBD, RPS14, CYLD, SCARF2, MARCKSL1, PKD2L2, PALM2AKAP2, PTPA, DARS1, SGCB, NUDT2, CIAPIN1, CST6, USP39, USO1, ADAM10, GAA, LAMC1, PRSS22, AMER1, PDLIM4, AK2, UCHL1, COL11A2, TRDN, BZW1, UBE2M, ALOX15B, MYH13, ADAMTS7, LPP, TCN2, MSN, LRRC30, SMYD3, ASH1L, LRBA, PARK7, PAK1, MAN1B1, TUBB4B, CAT, ITPA, FERMT1, S100A11, MCM10, MTREX, PSMD9, ALDH16A1, TMOD3, BLMH, SPINT1, PTPRC, PGM3, MESD, NRCAM, IQSEC2, REXO2, ATR, PLCB3, SNRPD1, PLOD1, LRRC3B, ANXA2, ADAM15, LYPLA1, ABCA2, ELAVL1, PLBD2, CNDP2, DNAJC8, ARHGAP1, CD163L1, MMP12, HMGA2, ZNF622, PPT2, PSMD13, KLHL26, LARS1, CAPN6, SRGAP3, RAP1B, ATG13, HMGA1, AKR1B10, COL19A1, PLCB4, ERICH2, PRMT1, USP9Y, SEPHS1, SPRR1B, CDK12, CDH7, SEMA4B, AFAP1L2, TRMT6, VEGFA, ANXA3, ATP1A1, SHANK1, FRMPD4, NUDC, KPNA3, GLRX3, CPQ, OSGEP, DNAJA2, TANC2, RNPEP, EIF3I, DSCAML1, HNRNPR, ATG3, SART1, LMAN2, CFI, SEPTIN8, EFNA1, XRCC6, NAA50, BASP1, PI3, SCN3A, DDX46, RPLP0, SDHA, CD46, CUTA, GRID2IP, CRABP2, CD44, ZMYM3, FUCA2, SERPINE1, EEF2, COX6B2, LFNG, IDE, SF3A3, MYO18B, AIMP2, MAPK1, C1S, GDI1, DICER1, PLXDC2, TMEM94, LAMA5, MELTF, CNTN5, COL18A1, UFM1, FLG, MCTS1, GCLC, LAMB2, ARPC2, CAPZB, COL1A2, CLTC, PDE4C, COL6A1, ALYREF, TUBA1C, RCC2, OTUD7A, RHOBTB2, DBNL, ACTN2, PPME1, IDI1, TIPRL, TGFB1, RPS8, NUDCD1, EIF2A, DNASE2, FTH1, PRPF19, TOMM70, ME2, NEO1, COPS2, PCDH1, NQO1, LYPD3, CCT7, IMPA1, CLIP1, CBR1, HSPBP1, CLIC3, ENPP2, PUS7, PPIL1, GALNT3, SULT1C3, SLC38A10, HMBS, GRHPR, IGFBP7, TCEAL3, RPS20, ALDH7A1, EIF4A2, GLI1, NSMCE2, BTF3L4, CCL3L1, RPL22, ANXA5, ENPEP, RPS2, ACTN4, CAPG, SANBR, MAPK3, TJP2, TRIM28, DNAJC13, CIT, STRA8, SORL1, KRT1, LAMP1, CEMIP2, HNRNPF, MIA, MYO9B, APC, CAPNS1, MTPN, SERPINC1, PMEL, RCC1, MUC16, SIRPA, PFDN4, STIP1, ASAH1, COL11A1, HNRNPC, MANF, CCT4, PRDX5, PSMD5, KPNB1, DCXR, ITM2B, UXS1, TNKS, TARS1, RUVBL1, CLEC11A, BAG3, PPP4R3A, FREM1, PGK1, TFPI, CDV3, PELI1, RPLP1, NQO2, USP7, DPP9, SERPINA3, APP, TET1, SF3B2, COL5A2, EXTL2, CSTF1, MDK, FAT1, MPI, PSPC1, PPT1, LACTB2, SMN1, ATP6V1B2, CYP4Z1, ACTN1, UBA2, SERPINB7, FAM161B, MVD, HNRNPK, ERCC2, PSMB2, MAGOH, UNC5B, VCAN, SMS, ZMYM5, MMP13, TNPO3, TSNAX, DNAJC9, TNPO1, QSOX2, FREM2, FIP1L1, GSPT2, SORD, YWHAE, OTUB1, QSOX1, LRP8, THRAP3, FSTL3, HEXA, GALNT6, SEC23IP, XPC, ADM, PPIF, CABIN1, NT5C2, RNASET2, MFGE8, ZNF507, PYGB, MYH10, CDK1, USP34, KIAA1217, MEGF10, RBM33, PPIH, ADSS2, USP5, STXBP1, ACOT1, ENOPH1, NCLN, ACY1, BST1, RPL18A, AGRN, TYRP1, PNP, GLOD4, DYNC2H1, ASPH, SEC31A, RAB5C, VAPA, HIRA, CLU, PRKCSH, FST, BSG, NME1, PRKCG, ZNF738, TXNDC17, TSPAN4, SGSM1, CUL3, ENSA, HSPG2, ACTB, RMDN3, GGH, OSTF1, KIF5B, VEGFC, CD109, PSPH, ELOC, MCM3AP, PDIA6, RPRD1B, AP1G1, ARPC4, SEC13, CNN2, PAFAH1B1, PAWR, SUMO2, CPD, DHX58, PGM2, MGAT5, EIF5B, PIR, KPNA4, GSTO1, LAMB3, FKBP3, AHI1, PLG, RPS4X, SCYL1, ACTR2, SSRP1, HNRNPD, CLTB, F2, RNASE4, EDA2R, SPR, HSPA5, SSB, ADAMTSL4, SNX13, DPP7, TPM2, COL2A1, BPNT1, PLD3, MGAT1, SMNDC1, COL1A1, CCDC136, NAMPT, CBX1, SNRNP70, PDE10A, GPRC5C, RC3H2, RPS25, COPS6, AHCTF1, SYNE1, XPO1, PTGES2, SLIT2, FBXW10B, CTBS, CHST11, RPL13, ATM, PFN1, CDH3, EIF4H, DDR1, AXL, CPOX, SPTAN1, CCN2, UFD1, HSD17B10, TMF1, TRIM25, FKBP10, CHORDC1, SNRPA, WDR5, RPS28, SH3BP1, TEX14, DGKI, SERPINB9, PLRG1, BMP3, LGALS1, FLNB, KALRN, SERPINB6, EPRS1, CDC42, CILP2, PPP1R2, HSP90AB1, REPS1, YWHAZ, ACTL6A, NCOR1, IFI44L, WDR1, TKFC, RPS11, HTT, FAM91A1, RAB2A, SLPI, UBE2V1, ABCA5, VGF, S100A2, THADA, CALU, CNTN1, CRELD2, HPRT1, FSTL4, PTHLH, SNCA, IGFBP4, CRKL, GSPT1, RPS15A, GRB2, CDAN1, SEC24C, HDAC2, ERP44, LANCL2, XPO7, LCP1, NDRG1, PSMA2, NAV1, KTN1, F8, PTMS, CFB, PSMF1, ITGA7, PRPF8, EFHD2, PSMB5, NIBAN2, PSMD2, INHBB, PCDHB5, VASP, XPNPEP1, SELENBP1, TTC28, SRPX, NIBAN1, GNPTG, ADPRS, EYS, FKBP4, COL14A1, MCAT, PAICS, PPP6R1, KARS1, LMNB2, MYT1L, TMEM40, NEU1, SEMA3C, PPP3CA, SEPTIN9, CAV1, IPO9, LAMC2, H2AC1, ACSS2, CDH23, ZFHX4, ANP32B, ZNF469, PTGR1, GLB1L, KIF5C, AGL, TBXAS1, GRM6, OGFOD1, LRP2, MED13, SPHKAP, CGREF1, PCMT1, UNC80, BTD, CRIP1, ECM1, COPA, CSTB, HNRNPA1, CAPRIN1, PCBP2, DNAJB11, GSTP1, TOP2B, NRXN2, TIMP1, DIAPH2, TSKU, FUBP3, TATDN1, BID, TMEM184A, HLA-C, RAB1A, FLRT3, IGFBP3, ADAM9, HNRNPAB, GART, RANGAP1, ARFGEF1, VAPB, PCDHGC3, COPS8, SERPINB1, LTBP4, MMP17, G3BP2, YWHAB, ALDH9A1, CD40, HRNR, VCL, ISOC1, NAA25, SORCS3, DCAF11, TNFRSF14, GAL, MYL12B, NAPRT, AP2A2, EIF3M, LRRFIP1, DNAJB1, CASP7, IPO5, RAP1GAP, NIT2, EIF3A, TXLNA, LAMA4, KLC1, FGFR4, MCPH1, GRPEL1, MYOD1, NID2, OLFML3, MYCBP2, ASRGL1, CTSD, VPS26A, RYR2, GALNS, PEX5, GCSH, NT5E, SKIC8, TRIM29, RBMX, ASNS, METAP2, RPS17, MTAP, DNAH10, CATSPERE, MEGF11, SF3B4, RANBP3, RIC8B, HBA1, ZPR1, COL17A1, DHX9, FEN1, LAP3, MRI1, ACP1, EIF4B, NECTIN1, WAPL, UTP3, C4B, HNRNPH1, CXCL16, LSS, BCAP31, PPP6R3, COPS5, FBN1, SLC39A10, BUB3, KERA, YWHAG, SP100, EPHA10, CBFB, APEX1, HMGN2, MAPK14, TUBB8, ATP6V0A2, PIWIL3, PPP1R12A, NBEA, RUNX2, DNER, GTPBP1, PTPN4, MCM7, RPA2, RPS21, MX1, TBCD, CUTC, LIF, RAC1, SNRNP200, DLK2, PLXNA2, GPI, LSR, LHPP, ALS2, EXOSC7, LMNA, RAN, SRSF3, SF1, DDT, MMP1, SPRYD3, EXT2, MEGF8, GLB1, LRG1, SFPQ, ELP3, ACO2, COL4A5, ACLY, COPB2, NPTX2, ACSBG1, DOP1A, C3, RPS10, DAPP1, KHSRP, ENO3, F5, RHOA, PCOLCE, HSP90AA1, OLFML2A, SAMD9, TPP1, C8A, SNRPD3, BRDT, RPLP2, ARRDC1, HEBP1, SLC37A3, TNC, KLK7, CACHD1, EZR, ATOX1, FAM3C, DHX15, CYGB, EXOC1, PCSK9, CALB2, SLIT1, ZNF8, GC, PDE9A, SERPINB2, PAFAH1B2, WDFY3, RPS16, NCAPH2, BZW2, ATP6AP2, LZTR1, MCC, RPS27, MCM8, ZC3H4, CARD6, B3GAT3, CSTF2, CHST12, CHMP5, ARPC3, IPO7, SCRIB, POGLUT3, NME1-NME2, RPS9, IL31RA, PSMB8, THBS1, CDK5RAP2, KCNIP2, MPP3, RPS18, CSE1L, NANS, STX12, DSP, AKAP9, GAS1, IFIT3, ADGRG6, PURB, EFEMP1, SAC3D1, SDC2, GNPNAT1, ATP5F1B, PREP, ZNF185, TUBB3, CLEC3B, AKR7A2, NPLOC4, FKBP1A, LAD1, VWA1, PM20D2, HMGN5, CTSZ, PPP4R1, FZD8, TMSB4X, NAGLU, NSFL1C, LY6D, PLXNB2, NCAM1, ABCF1, IARS1, MAP3K13, ATP6V1A, HMGB1, UBXN1, RFX5, GOLPH3, COPE, HS6ST2, DYNC1H1, PFDN2, ABCE1, IQGAP1, NPM1, DSTN, GGT1, ITIH1, DSG3, LTF, TSPAN14, ZFAND6, SNRPD2, ZRANB3, CTSS, PPM1G, PDLIM1, SDCBP, UBASH3A, GFUS, DKK1, PFKP, RUVBL2, PDGFD, ZC3H11A, UNC45A, ACMSD, TMEM132A, S100A7, CKB, HNRNPDL, TPD52, ZFP91, KHDRBS1, PLOD2, MAN2B2, EIF1, RAD50, B4GALT1, HK1, SERPINH1, ARPC5, NAE1, CDC45, PEA15, AP2M1, TUT1, CLIC4, CTSC, PRDX3, MAN2C1, MAN2A1, ARPC1A, POMGNT1, TNFRSF12A, CAND1, VPS4B, ZNF217, SLMAP, UBE2K, YBX1, ADAM17, ATIC, STX7, CHID1, NPEPPS, ARSA, MARCKS, SEMA3B, OLFM4, ART3, DCPS, GLO1, SH3BGRL, TNFRSF19, TGFBI, EIF3D, ZNF713, FDPS, GPNMB, SERPINA5, MTHFD1, SNX6, GPC1, SF3B3, RPUSD2, NUCB2, TUBA1B, NRG1, BPNT2, SLC39A14, RB1, PROCR, MYF6, PROS1, LOX, PFAS, RCN1, ANXA6, ULBP2, RELCH, ATP1B3, LRP1B, RYK, CBX5, VAT1, LGI3, KDM3A, PSMB6, GLG1, RBBP4, SMOC1, DDB1, EPS8L2, HSPA4, SETX, CRYBG3, GPRC5A, ECHS1, TP53I3, YAP1, APLP2, ACTBL2, LSG1, NUP188, EIF4A1, PRP4K, YWHAH, DSG2, EHD2, WDR64, MT1X, RFC1, RPS3A, AZGP1, NAXE, SLC25A10, PPIC, SCYL2, KANSL3, ITGB4, EIF3E, NARS1, H3C15, APOC2, PDE8A, CSNK2A1, AHSG, TRAF3IP2, WASHC2C, NIPBL, KIAA0319L, RNH1, PDCD5, IGFBP2, TMEM221, ZNFX1, H2BC21, RPA1, FBLN5, PDIA3, TCF20, ACP7, ICAM1, PTPN1, HES1, PTK7, PLXND1, SLC43A1, SEC23A, PRSS8, TLR9, EEF1A2, FYCO1, HMGCS1, PTPN12, EEF1D, HYOU1, BCHE, NEXN, HNRNPUL2, EPHA1, PLK2, TSPAN9, EGFL8, SERPINI1, PLAUR, SEMA3D, TDRD1, COL9A3, SLK, THOC2, NLRX1, FMNL2, MMP8, SRSF1, BBS9, PHGDH, GRN, SKP1, PSME1, EIF3B, PSD3, CAPN2, SGTA, TWSG1, ADGRL1, ME1, NOC3L, RARS1, AKR1C4, TPM4, EPHB2, EIF5A, XPOT, LCN2, PSMA5, TXNRD1, EIF2S1, H4C1, TPI1, MAP4, SET, ARHGEF18, TTN, EIF4G3, MYH9, MINPP1, EIF4E, CDH1, S100A14, SEMA6A, SRSF11, FNIP1, TJP1, SBNO1, AP1B1, HSPA13, MYH7, THSD7B, PCDH7, RPS19, IGFBP5, SYCP2L, MCM3, CALCB, VTA1, DIP2B, DDB2, PRKDC, YTHDF2, CDC37, MIPOL1, ITPRID1, CAPN1, CD36, KYNU, DDX21, CTNND2, MAP1A, EXOSC9, CHD1, PSMB1, BCAT1, HIBCH, MACF1, NID1, PSMB4, ARHGDIB, CTSV, PRSS23, HNRNPU, TMPO, POLE3, PLA2G15, SYMPK, ILF2, RPL30, GSTM2, PFN2, DSC2, IARS2, MAP1B, VSNL1, HGFAC, PPP3CB, SAE1, HMGB3, SCNN1A, SNRNP40, TFPI2, GNS, MAGEA4, PDGFRL, MFAP5, ST14, NAA15, PYM1, SECTM1, HCFC1, BCAM, RYR1, CTNNA1, PPA1, PSMD4, YBX3, FUCA1, ELOB, PSMB3, LONP1, SPAG9, RBM8A, MAT2B, ST3GAL4, LDLR, TTC38, SF3B1, RO60, GNB2, CDH13, JAG1, NUCB1, NVL, DNAH8, UBA5, SSBP1, FHL2, PPP1CB, NASP, SCN11A, SCG3, COLGALT1, USP10, MYLK, PLPBP, DIDO1, TBCB, GOT2, PGLYRP1, PSMC4, PSMC3, UBE2L6, PSMC1, LRRC47, FASN, UGP2, CADM1, FAM20C, EFNB2, FBN2, ENO1, ATXN10, CDC5L, PPP1R14B, GDF11, GLA, CHL1, S100A16, FGFBP1, KCNB2, KRT9, CHD4, ERVMER34-1, UBE2I, GALNT7, RAD23A, RPS12, CAB39, YARS1, PDGFA, RMDN1, TWF1, DOCK8, QPCT, CALD1, FABP5, ANXA1, CST2, ITGA6, TNFRSF21, SIL1, GNAS, MKI67, CATSPER3, CUL1, RACK1, YKT6, PLEKHA4, G6PD, CRK, SNCG, LSM2, PCYT2, SVIL, SERPINB5, CALML3, ITGA2, PPIL4, RPS27A, STARD9, NUP214, PACSIN2, ST7L, CFAP57, ROS1, PPCS, ECPAS, PLS3, GALNT5, IDH1, STRBP, AHCY, KDM2B, ANPEP, CADM4, SPTBN1, LASP1, SERPINB3, PDE4B, PDCD6IP, N4BP2, IPO11, PKD1, B3GNT2, NRP1, ATRN, ARHGAP24, NEB, PARG, NMT1, SON, BLM, RAB15, THUMPD1, TCN1, PLTP, NEK9, MIX23, STAT1, AASDHPPT, CTBP2, NHERF1, SAFB, DPY30, CTH, HSPA9, CLSTN3, CAPZA2, CENPF, UCHL5, COL15A1, SACK1H, UNC13C, CTTN, EPB41, NRDC, ZNF776, KIAA0408, PDIA4, ITIH4, CCT8, AFDN, CARD11, P4HB, WDR12, SPEN, P4HA1, DIAPH1, RPL11, PRRC2C, TYK2, RDX, CORO1B, ADK, IK, MDN1, RMND1, MMP2, HSBP1, TYMP, CLTA, SOD1, MOXD1, HELLS, PDLIM5, NBL1, PPIL3, TXNDC5, MET, FIRRM, CSF1, RPS6, RRBP1, HDGF, CELSR1, SDF4, DCBLD1, TES, BCAN, CKAP5, CCAR2, SCGB1A1, FAM120A, PPIB, LGALS3, CST3, CPXM1, EPPK1, CFH, CLIC5, NES, ATP1B1, RPS5, LYPLA2, CNN3, RPL4, FANCE, AFP, FHL1, PSMA3, DNPEP, LOXL2, ADAMTS1, RPL18, POLR2G, BANF1, GPR180, GSN, KRT14, PFKL, CDH2, KIFBP, PICALM, PCOLCE2, IGFBPL1, SUPT16H, PITPNB, EML2, GLUD1, ANXA4, ATXN7L3, SDF2, MTCL3, SORT1, DMD, PSMB9, OAS1, KRT18, VTN, NR5A2, SULF1, XRN2, GCLM, ENO2, CS, HEATR1, STARD10, GNB1, BLTP3A, EHD1, DDX42, ARHGDIA, CARS1, PCDHGA12, DCTPP1, KLK6, SEC24B, RNF213, CA8, LMNB1, NECTIN2, PCSK1N, RRP9, DUT, OR6S1, PTGFRN, TPT1, NOTCH2, PITPNA, SOX2, PCDHB4
Column: oncotarget-06-43635-s002.xls-Table_S1-Unnamed_2
Caption: than 1% FDR was generated by the Scaffold Q+ software from three biological replicates (**Supplementary Table S1**)

Genes (392): SERPINB1, L1CAM, LAMA3, LGALS3BP, GDI1, SPOCK1, KIF23, TUBB2A, PLEC, MMP8, HSPG2, SERPINA1, EXTL2, FBN1, APOD, NES, PPA1, LAMA1, ATOX1, CTSV, GAA, TNC, RAC1, PUF60, PTPRF, MAP4, ACTN2, CADM4, FLRT3, MCAM, PDLIM1, ANXA5, NAPRT, SET, SERPINB6, ABRACL, DPP7, AZGP1, LRP1, ANXA6, FUBP1, EGFR, TXNRD1, GLI1, GSTP1, PAFAH1B2, FN1, SDF2L1, OLFML2A, YWHAQ, TNFRSF12A, PDXK, TFRC, INHBB, SIRPA, PEPD, TIMP2, USP14, TNFRSF14, HMGB1, THBS2, PCDHGC3, DENR, SERPINE1, PA2G4, SEMA5A, CSPG4, ITIH5, BAMBI, HLA-B, TAGLN2, MDK, CNP, MAT2A, VWA1, CPD, BCHE, COL11A1, HINT2, MEGF10, PAICS, AIMP1, ADSS2, LAMC2, CHMP5, LCN2, SDCBP, GOLM1, IGFBP5, CTTN, MIA, OAF, TYRP1, SAA1, GANAB, KLK6, NID1, GSTO1, SUB1, FKBP10, VCAN, FAT1, LAMB1, TACSTD2, UXS1, C1S, PTX3, MDH2, KTN1, ENO3, GBE1, ITGAV, ACTN1, IDH1, NOLC1, KLK8, MMP2, FKBP4, GPC1, ADGRG6, DDB1, SDC4, HMGB2, STMN1, PLOD1, SUMF2, TGFBI, SPINT1, KARS1, AEBP1, QSOX2, MCTS1, LACTB2, GPNMB, ITGA6, PLAT, RTN4, CPXM1, NUCKS1, ACP7, IGF2R, HMCN1, KRT2, CTSL, RANBP1, EIF5B, GALNT2, DSG2, PCDH7, IGFBP2, ECHS1, LAMB3, SECTM1, CORO1C, KRT18, NBL1, PRDX5, PTPRJ, APP, AHCY, COL18A1, EZR, SRSF2, LAMA5, PZP, NIT2, EPCAM, CARS1, DNAJC8, TKT, RAB2A, ITM2B, SPTBN1, NLGN1, LAMA2, GM2A, CDH2, COL19A1, TUBB4A, VGF, P4HA2, TUBB, XPO5, PCSK9, LAMC1, AXL, SEMA7A, ADIRF, QPCT, CYRIB, A2M, SERPINE2, MAGEA4, NUDT2, RPS21, ICAM1, MANF, CDH1, CALU, TPD52L2, SRPX, GCNT2, CDV3, FLNB, HNRNPL, PLG, C1R, CTHRC1, FBLN1, ALCAM, PROS1, APOE, TSPAN4, COTL1, LRP8, JAG1, ISG15, TARDBP, CHL1, B4GALT1, FGFBP1, C3, CORO1B, GMPS, KRT8, HDGF, LSAMP, PDIA4, YWHAG, ANXA3, PSMA1, SERPINF1, SERPINA3, EIF6, ACLY, P4HA1, PROCR, EFEMP1, NECTIN1, MFGE8, KRT10, FREM2, CD109, COL1A2, AK2, RAN, DDX21, TLN1, GALNS, DLK2, MOXD1, KRT14, PSAP, VCP, HYOU1, ANXA1, MELTF, GLUD1, SPP1, KRT19, COL15A1, SLPI, TUBB6, KLK10, PTGR1, CPNE1, G6PD, LRG1, GGCT, EEF1A1, PMEL, MINPP1, CANX, COL9A3, CDA, MAGOH, ACTN4, TF, UCHL3, CAST, ECM1, POFUT1, MAPRE1, NAGLU, CFB, LUM, ENO2, NDRG1, LAMC3, LMAN2, PRDX2, CD59, FAT2, CSE1L, GBA1, LSR, GDI2, MMP1, ATP6V1A, GDF15, BCAM, CALD1, FBLN5, LAMA4, KRT9, VAT1, LOXL3, EIF2A, HTRA1, PRDX6, NENF, LYPD3, YWHAB, ASAH1, GLRX3, YBX1, UBA1, VIM, ART3, MVP, IGFBP7, ENO1, COL6A1, LDLR, NHERF1, PSMA3, FLNA, JPT1, CLEC11A, STOM, ACTL6A, SDF4, TUBB3, CHST11, SGCE, PLOD3, CAPG, SFN, TUBB4B, NAXE, PCOLCE, LMNB1, SIAE, SPARC, NOTCH2, TPM2, NRP2, HEBP2, PGK1, TUBB8, HNRNPU, ROBO1, PCDH1, ALYREF, RCC2, CD81, UGGT1, PLAU, TMPO, COL17A1, CA9, SEPTIN9, ENPP2, RRBP1, GPI, TINAGL1, PTBP1, C4B, CDH3, CTNNA1, PRSS22, AKR1A1, SERPINB2, PPIC, PDAP1, SFRP1, CPQ, PRSS23, ERP44, SRGN, TXNDC5, WFDC2, EMILIN2, PSMA5, SEMA6A, CRELD2, PRMT1, UBXN1, KLK5, IGSF8, PXDN, CD44
Column: oncotarget-06-43635-s002.xls-Table_S6-Unnamed_2
Caption: than 1% FDR was generated by the Scaffold Q+ software from three biological replicates (**Supplementary Table S1**)

Genes (202): C1R, PPP5C, NME1, JUP, NUMBL, H2AX, GABARAPL1, CLTC, ARPC2, BTK, YWHAE, CDA, ARHGEF4, CTNNA1, JUN, GSK3B, ATP5F1A, CTNND1, PRKAG1, SPRY2, MAP3K3, TPI1, GABARAP, TPM3, DIAPH3, ARHGEF2, GJA1, NME2, APEX1, PIK3R1, RPA2, TUBB, C1S, RIPK1, PYGB, RHOA, G6PD, YWHAH, UBE2N, CFL1, SMURF2, BCL2, LRRK2, BRCA1, ACTN2, EGFR, PLK1, ECHS1, ITGB1, MAPK1, RPS26, PLAT, NEDD4, UBE2I, CUL4B, ACTN1, CCL5, CDK4, MLH1, CDKN2A, SERPING1, GABARAPL2, CRK, SH2D2A, TALDO1, DCK, SDC2, KRT18, C3, RPS24, INPPL1, PTK2, PRKCB, CACNA1A, PXN, ACACA, CNTNAP1, ACTB, SERPINA1, PLD2, TLN1, HSPG2, SERPINE1, NR4A1, FN1, PSMD2, ZYX, RPL6, GSR, YWHAG, IDH1, MPG, SMAD9, CDKN1A, SDC4, HDAC2, NCK1, ACLY, GSN, TFRC, RPS27, PRKAB1, HTT, LAMC2, HLA-B, CDK5, CDC42, LAMB2, MYC, ALDOA, THBS1, SP1, RPL34, FGF7, COL6A1, ENO1, IKBKE, MAP3K14, BAIAP2, GSTP1, LAMB3, RPL19, CAPN1, ARRB1, RPL14, MDM2, TGM2, PDIA4, ERBB2, ATP6V1B1, ETS1, UCHL1, LDHB, STAT3, GSS, ACTG1, CSNK2A1, GPI, UBE4B, PSMD1, ATP5F1C, FGA, RFC3, PPP1CC, PPP2R5E, SLC25A5, DDB1, CUL4A, LAMA4, NDUFA7, FLNA, GLUD1, ITGB3, RAC1, ATIC, PPP2R2B, CFB, TJP1, VTN, MAPK13, XIAP, PIK3R2, DCN, POLR2A, LAMB1, PPP2CB, PTK2B, VAV1, MAGI1, RAF1, TP53, CFTR, ACTN4, TK1, UBE2S, MSN, PSMA2, SLC2A4, HDAC1, HSPA4, CLTA, PRKACA, LAMA3, PSMC1, WARS1, GBA1, GRB2, DAG1, ITGB4, FLOT1, PDIA3, VCL, HSPA8, COL4A1, GSTO1, YWHAQ, NFKBIB, PSMD4, KLK3, FARSB, PIAS4, SRC
Column: oncotarget-06-43635-s002.xls-Table_S12-Unnamed_1
Caption: than 1% FDR was generated by the Scaffold Q+ software from three biological replicates (**Supplementary Table S1**)

Genes (361): EXO1, CDKN1B, PPP1R12A, FADD, MMP14, LIG4, MLH1, UCHL1, SARS2, DFFA, FN1, MDM2, PPP1CA, PPP1R3D, ETS1, PPP5C, HSP90B1, CSNK2A2, MSH6, TNFRSF1A, YBX3, COL5A1, CTPS1, RPL11, HSPA1L, PSMD7, NEFL, RPL6, SETDB1, FLNC, EPB41L3, INSR, UBE2M, PDGFB, BCR, LCK, SMURF2, LAMA5, BUB1B, PPP2R2B, PIAS2, ACTG1, APLP1, PAICS, THBS1, ACTB, SMAD9, FOS, PSMB2, TPM3, CDK4, H2AC7, MMP1, RPS15, CDKN2A, PRKACA, FASLG, YES1, NR4A1, PSMD1, PTK2, PGAM1, LAMA1, PIAS1, ZBTB16, TUBB2A, ILK, ERBB2, ARRB1, LAMB1, PRKDC, MYH9, GNAI2, FDFT1, FARSB, TUBA1C, PLOD2, GADD45A, RPS24, KRT18, TNC, PRKCB, VTN, POLR2A, MAP3K5, HNF1A, RPS6KA5, POMP, BCAT1, ITGA6, RPL10L, CR2, UBA2, GLI1, GHR, GNAI3, ALDH7A1, PSMA8, EIF4B, CCNA1, ATG12, MAPT, TPI1, INS, RPL14, UBE2N, ACTA1, PSMD2, UGDH, PNPT1, NECTIN1, MYH10, SRC, NDUFA2, FLNB, ACSL4, GALE, MBL2, SLC25A5, PGM1, ITGA5, MCM4, RPSA, SDC3, ALDOA, YWHAQ, TJP2, RAF1, NCK1, TNFRSF10D, COASY, H3C15, RPS18, POLE3, LAMC1, VEGFA, SP1, RELB, TSHR, SMAD2, MAP3K14, FAS, RPL37A, WNT4, CSNK2A1, RASSF1, NFKB1, DOT1L, PSMA4, RPL35, SERPINE1, NOTCH3, GABARAPL1, MCM2, CTTN, GTF2F2, CD44, GTF2E1, TRDMT1, RPL3, TKFC, SSB, TUBB, KDR, RPL9, TUBB3, ITGAV, CUL4B, BAX, MAPK8IP1, HMGCS2, FLNA, CUL4A, CLTC, HARS1, GABARAP, BRCA1, PRKAG2, RARS1, RHOA, NOTCH1, RAP1B, GTF2H1, CDK5, LRRK2, SMS, MPG, GSTO1, MAPK8IP2, KIT, PDGFRB, PFKFB2, EGFR, POLR2C, JAG1, RPS8, PAK4, ACTN1, JUN, PTPRZ1, H2AX, PDE3A, STAT5A, NEDD4L, NUMB, YWHAH, PRKCG, ATP6V1B1, H2BC17, LAMA4, RPL19, FASN, E2F1, HDAC1, COL1A2, NEDD4, MAPK1, BTK, GSN, MCM3, PIK3R4, COL2A1, MYC, APOA2, SNRPB, HSPA4, RARA, TGM2, IGF1R, LCP2, TRAF1, TUBA1B, PDGFC, AIRE, LAMB2, FOXO3, UBE2R2, EZR, CREB3, RIPK1, NME2, PIK3R1, UBE3A, TP53, CD9, ITGB5, WEE1, PDIA3, RERE, CPB2, ZAP70, UBE2I, RPL31, SLC25A6, SFN, DDB1, PSME1, CTNNA1, PLK1, CTNNB1, CRK, LAMC3, RFC4, TUBB8, HTRA2, TP73, SLC2A4, MAPK14, ATP5F1C, FRAT1, CAMKK1, CTNND1, PXN, HADHB, HSPD1, HSPA8, CDKN1A, MAPK13, ITGB2, SPP1, MAPK10, CDC42, TBP, CD40, IKBKB, THBS2, PML, RPL29, PRPF19, ACO1, WASL, HDAC2, TUBB6, GAPDH, ARPC3, RPL18, CDK7, WAS, MDM4, APRT, A2M, GSK3B, GABARAPL2, TK1, ICAM3, RPL18A, UBE2E2, NCF1, ZYX, RPS7, CAV1, CD59, IDH1, CFTR, G6PD, RELA, RPS26, LDHB, PTPRF, B2M, AKR1A1, CD36, YWHAE, COL11A1, CHUK, PPP1CC, PAPSS2, RPL27, AHCYL1, SHMT2, FZD4, CASP8, PAK1, NFKBIB, TNF, SLC2A1, GADD45G, PSMD4, ATF4, RPS6KB1, RASA1, WARS1, MAP3K2, MDH2, PRKCD, PLCB1, GSS, LDHAL6B, JAK2, UBA1, L1CAM, UBE2D2, IRS1, CAPN2, MC1R, PLAUR, KLK3, LAMA2, RPS27, H2AC1, UBE2C
Column: oncotarget-06-43635-s002.xls-Table_S13-Unnamed_1
Caption: than 1% FDR was generated by the Scaffold Q+ software from three biological replicates (**Supplementary Table S1**)

Paper: PMC4791256
